Source: Rummagene, which extracts columns of genes from supplementary tables. Genes are given as human symbols even where the study used another organism, and not in the table's order.

Genes (7): MCM4, MCM7, ILK, MCM6, MCM2, ATR, MCM3
Column: 13578_2018_Article_242.nxml--Protein
Caption: Cdc7 preferentially phosphorylates MCM2 as well as other MCM subunits (Table **1**)  Summary of MCM phosphorylation in human cancer cellsMCM2Cdc7MCM4MCM3Cdk1, Cdk2MCM7ATRATM, ATRMCM6AktILK

Paper: PMC6056998
